Paper: PMC8099591
Source: Rummagene, which extracts columns of genes from supplementary tables. Genes are given as human symbols even where the study used another organism, and not in the table's order.

Column: main.nxml--Unnamed_0
Caption: animals at Phase I and II of bone marrow micronucleus test are summarized in **Table 13**  Summary of mortality at phase I and phase IIGroup No.G1G2G3G4G5G6G7G8G9G10
Genes (6): C6orf47 CLIC1 MSH5 GPANK1 PRB3 BAG6
